Paper: PMC10835965
Gene lists read by software from the paper's tables and supplementary files (Rummagene). Names were converted to human gene symbols, whatever the organism studied; row order is not kept.

Column: 13059_2024_3176_MOESM2_ESM.xlsx-elements_and_gRNAs-Unnamed_4; 13059_2024_3176_MOESM3_ESM.xlsx-table_S2-Unnamed_5
Genes (59): TMSB10 SLC2A3 SIRT7 RTKN2 GATA3 YPEL3 RORA SOCS3 PTS CCND2 RUNX3 RNF213 STAT3 TMEM218 IL12A KCNN4 TRIM26 HPCAL1 CTSC FTL IER3 KLF6 ADCY3 FAM199X CD2 PKM CERS2 LCP1 TBX1 STAT1 EPB41 STAT5A PTPRC USP6NL IRF1 LDHA MIER1 RGS19 GIGYF1 MTX3 TMSB4X TKT SHARPIN CD69 ETS1 NFKB1 TUBB2A PPP2R1B BBC3 BTG1 RPS26 PHF19 SIK2 BTG2 JUNB CYSTM1 FOXP3 XBP1 PABPC1L

Column: 13059_2024_3176_MOESM2_ESM.xlsx-TSS_details-TSSs
Genes (34): FTL PABPC1L GATA3 FAM199X SIRT7 ETS1 MTX3 FOXP3 SHARPIN NFKB1 STAT1 RTKN2 PPP2R1B STAT3 TRIM26 ADCY3 TMSB10 TBX1 STAT5A RPS26 IL12A SIK2 RORA XBP1 DNAI4 CD2 LCP1 CCND2 PTS RUNX3 TMEM218 IRF1 JUNB LDHA

Column: 13059_2024_3176_MOESM3_ESM.xlsx-table_S2-Unnamed_1
Genes (1088): CYSTM1 CTSS STAG3 GPS2 PIH1D1 MPZL1 CDC6 TIPIN IKZF4 EIF4EBP3 DPAGT1 BBS4 BNIP2 HBEGF ZNF136 POLR1H ENGASE MAN2B1 CSNK2B NUDT4 TRNAU1AP ICE2 SNRPA SDC4 CORO1A LCP1 VARS1 MRPL12 TRIM56 SNRPE SEPHS2 ASXL2 SPN SAE1 ANKHD1 LPCAT3 OFD1 PNRC2 MYL6 ZKSCAN1 NEMP2 KDELR1 KIF3A SDHD TONSL TIGAR SLC38A5 PPP1R16A TBC1D17 RAD51AP1 PSMG4 HLA-E C20orf204 HIRA FERRY3 PRPS2 SERTAD3 SHARPIN CD37 FTSJ1 ZNF700 CENPO CDK11A RIPK1 LIG1 ZFYVE16 HIRIP3 STRN4 WRNIP1 TMEM107 RPA2 PPP1R11 GABPB2 MIER1 ZMAT5 IL5 EIF4A3 SPTY2D1 PRKD2 GLI4 CDK5RAP2 AKR1C3 C8orf82 MEPCE B3GALT6 FOXP3 BBC3 PCYT2 GNB1L RPS25 HEXD FBXW9 NAGLU SERPINB1 CARD8 PRKCQ RPL18 TTF2 RPS11 ZNF7 SERGEF GTF2F2 ZNF230 AURKB FOXK2 PTRHD1 RFT1 DGAT1 AGFG2 CHD3 TENT5C SPRYD4 IFI35 NT5DC2 SLC25A35 SLC35D1 CD7 BOLA2 RPL4 FNIP1 LRCH4 PTPN6 KLF6 THEMIS2 PI4KB GNLY ACADVL CHEK2 PPP1R3F GPKOW ANKRD16 BECN1 ZC3H3 SRSF4 PDIA6 EMG1 POLR2A CTSA KIAA0753 MAP2K1 GTF2H4 NT5C3B NUDT5 ARCN1 PIM2 TKT CEP131 MSH5 CTC1 SFMBT2 KRT10 TADA1 PYCR3 WIPF2 MYO9A STAT5B SAMD10 SERINC3 MSH3 LAX1 KLRB1 POGK GAA SLC35E2B KLHL22 EXOSC4 BCAT2 ZDHHC8 NFATC2IP PRR14 SLC39A8 C1orf53 SLC2A3 PSMD5 PHF23 ZNF234 YWHAQ PQBP1 SPATA24 UPF2 ATF5 CENPE DGCR6L HYOU1 POU2F2 GLYCTK ACTG1 FBH1 NDUFAF8 ERF PARP10 CCND2 ATAD3B JAML INPP1 PITPNB TMEM219 IAH1 C1RL PLEC RABEP2 FAM228B CCDC97 COG3 ALYREF STAT2 NQO2 C1orf159 PNKP LIME1 NAB1 RBM3 CREG1 TMEM50A PSMB4 TCF19 CCR4 PRR12 C8orf33 CENPX ESD MPDU1 EMP3 DMAC2 SEC61A2 CD63 CLASP2 GPS1 MCAM FLOT1 ACAP3 TUFM SMARCC2 ACSL6 DCXR CD3D TOLLIP TRAPPC2 CMTM6 MOB2 FXR2 GYS1 RPL8 STMN1 XKR8 SAT2 C19orf47 KLHL12 SERINC5 ESYT1 SRCAP SEPTIN1 CASC3 TMEM91 GLB1 MBLAC1 CD81 MAT2A FLT3LG CD3E VPS11 VPS25 SLC37A4 ITGAL GDI2 TNFRSF18 IL13 UBE2C CHMP6 ATP5F1B CRACR2A HGH1 AP1S1 JMJD1C RRAS DCTPP1 GPANK1 ZFTRAF1 TPT1 GLS MCL1 CCDC15 RUNDC1 ADCK5 EIF3C PSME3 MCM7 COQ10A MAPK3 YWHAB SMC4 ATP5IF1 GATA3 SLC35A2 PI4KA RABAC1 IFT80 PABPC1L PSMD3 NUCB1 MRPL20 NLRX1 SNX27 COASY IFT22 TFE3 GPD1L PYM1 RFX5 PPP1R12B C16orf54 ADCY3 BAX RAB9A RORA PPP1R10 ZNF48 FKRP TMSB10 NPTX1 PRIM1 HNRNPUL1 PUS3 CS ZNF747 TMEM143 FYRD1 ZNF785 ZNF180 ZNF576 DHTKD1 TAF12 SULT1A3 DDX6 CTDNEP1 UBE2D3 UBE2D2 TNFSF13 NPLOC4 PPP4C ZNF224 ZNF526 RPRD2 SERPINB9 YTHDF2 TRAF1 ZSCAN21 SH2B1 KCMF1 GHDC RGS19 JUNB RPL41 MLX LAT NKIRAS2 IRGQ WDR83OS MED15 TAF6 CPSF1 GMEB1 RNF41 TUBG1 NEK7 ENSA NACA STAT3 TMEM218 AKT1S1 PPP2R1B PUSL1 MIEN1 TNRC6C MICB NET1 RPL13A EXOSC5 MTFR1L ARHGEF1 VAT1 PILRB MRPS21 ATAD3A BTG1 NAPRT BCKDHA TDRKH ARFRP1 COMMD5 RPS26 PRICKLE3 SESN2 BDH2 MROH1 ADPGK OSER1 FASN KDM5B PPP1R15A RTL10 CSF2 VAMP8 PDE6G PRMT1 APH1A CCDC22 LTB C19orf53 OTUD5 CNPY4 BRWD1 NFKB1 SLC12A9 INO80E TMC6 NECAP1 P4HA2 DNAJC14 BAZ2A TNFRSF4 ZNF3 SPCS1 CEACAM21 MPC2 TCEA2 ENDOV GABARAP BCL9L SUCLG1 NIPAL3 TMEM102 KPNA4 TRIR TBC1D10B IFT46 PTGES3 PRRC2A CDK2 LST1 IL15RA GNL1 SDF4 TOP2A C3AR1 TBC1D25 ZDHHC13 ELMOD3 THEM4 RETREG3 PORCN STT3A BCL2L12 RTKN2 RNASEK CCDC117 DEDD2 KLF11 PSMD4 SELENOW PRAF2 NCOA1 CANT1 GNL3 PTOV1 ZBTB4 IL23A DDAH2 MOSPD3 ATP2B4 DUS1L ZNF428 CFAP68 VAMP2 AARSD1 DNAJC8 TGFB1 CAMK1D WAS SIK2 WDR45B CYTH1 LSP1 LRRC45 COA3 PFDN1 CCDC57 ZNF251 TRABD2A MIB2 TXNDC17 SLC33A2 DNAJC7 SPNS1 PRPF6 PLOD3 HLA-A RPP21 C11orf21 DBNDD2 ARNT PCOLCE KIN B9D2 RUVBL2 JMY HMGN1 HPCAL1 GADD45A CSNK1D CTSC RNF181 STIMATE STARD3 CMTM7 CTNNA1 GDF11 MCRIP1 STX10 ATAD2B EZH1 LTBP4 DVL2 IKZF3 ASCC2 LY6G5B PKM HLA-C HIBCH IL2RA NABP1 INTS11 DNASE2 STAT1 CDK11B ZNF764 PRUNE1 HSF1 SPHK2 ACOT8 MAF1 MFSD6 SKI HINFP PFKP POU2F1 SLC16A3 DDX39B EWSR1 CDIPT MANBA VAMP5 GNB2 FARSA DENND1B TAF1B POGZ ZNF226 NISCH KCNN4 ISG15 PITRM1 FAAP20 WRAP53 C22orf39 MRPL9 CNTROB COPS6 BIRC5 ZNF771 DGKA HYLS1 SAAL1 CD2BP2 ANP32E CHEK1 ZC3H4 DIXDC1 PTS OXLD1 RHPN1 GIGYF1 EIF1 ADIPOR1 SLC9B2 BLOC1S1 SLC66A3 SAP25 PLEKHO1 TARS2 EEA1 SLC25A10 SNAPC5 PRR3 CD3G YJU2B YPEL3 LRCH1 CD2 C6orf47 ATAT1 STAT5A PDE4B SELENOK PHF19 C15orf61 TCEAL8 MINDY1 NOSIP COMT ZGPAT MRPL23 BAP1 TMC8 PHC1 CENATAC UEVLD CCDC9 TAOK2 ALDOA DNAJC18 CELF2 CCNL2 TIMELESS CIC IRF3 WDR13 MECR FUZ HGS PLAUR ARID5B CHRNB1 ZC3H10 VARS2 BRCA1 ZNF574 NARF TP53 MRPS18B XAF1 PBRM1 ZWILCH YBX3 PIAS1 RPS19 PFAS ATP5MG SRRM1 GADD45GIP1 CISD2 HELZ2 LDLRAP1 CAPG TSC22D4 NUP62 EYA3 NACC1 SLC39A4 SETDB1 GNB1 GMEB2 TOMM34 SRA1 GRIPAP1 ALDH16A1 OGFOD3 FBXW2 BTG2 DTNB PIGT GSDMB RECQL4 BORCS6 SLC1A5 CLIC4 MLLT11 TRIM59 LAMTOR4 TASOR2 COQ8B CDC45 PAN2 ORMDL2 TTPAL TAF3 SLC52A2 APOM STMN3 MRPL40 RCC1 GGCX NAA38 AP2A1 SCAF1 TOP1MT TANGO2 NFKBIL1 TRMT1 SARNP FBRS PAIP2 ARL16 IL17RB ZNF791 POP7 TIMM17B FLI1 AURKAIP1 XRCC1 TRIP6 E2F8 BACC1 GET3 PPDPF ALG9 NF2 RUNX3 MVP SNRNP70 TMEM106A CALM3 FBXL6 MZB1 SLC2A4RG DIS3L RANGRF GFUS SMG9 C2orf68 MRI1 CD69 HDAC6 ZNHIT1 KIFC2 YTHDF1 EI24 TMEM256 TRAPPC4 PARP6 PRDX2 KMT2A RDH5 ANKRD52 MED24 NOC2L RNF26 TNPO2 SSU72 ELP5 ST3GAL5 CDC42SE1 ROCK2 PLSCR3 NBR1 RAB5C SERTAD1 DCP1A SUOX DNAJC5 CLDN15 SOCS3 GSDMD EPB41 EEF1D GMDS SLC25A53 USP36 CNPY2 MED31 CNTRL TIMM8B CLIC1 ORMDL3 SENP3 HMBS RCSD1 DYNC1LI1 NAPA QPRT XBP1 PUF60 RFNG CLEC2D SPA17 MED18 GPM6B SLC25A1 FAAP100 TIGD5 ATXN2L PTGIR PTPRC BLVRB RAPGEF6 NOP53 HSPA4 ECI2 NRBP2 VPS28 GET1 ZNF689 RABIF ETHE1 EIF4A1 CCDC137 ACAP1 KAT2A SLC25A30 TGOLN2 SYF2 ZSWIM9 CYB5R1 EIF5A PHLDB3 ZNF564 RNF213 TSPAN32 MDC1 NKAPD1 ZC3H13 BAG6 ARHGAP35 MAGOHB LRRC14 TSG101 DHFR H2AX PAFAH1B3 SRSF10 MED25 NEK4 IRF1 NCR3 BPHL UQCRQ TPD52L2 PARP11 FAM199X MACO1 MAN1A2 AP1B1 BICRA GOLPH3L ZNF687 FAM50B SIL1 MICA SHKBP1 PPP1R18 TRIM4 LEAP2 LGALS3BP PSMG1 MYL6B SEPTIN9 THOC5 DYRK4 CERS2 NRM DBP DHX58 OTUD7B ZNF688 PROB1 CBL FOXB1 TMEM160 PA2G4 KDM6B PURA TRAPPC1 DLAT ESS2 SRRT UCKL1 TK1 TENT2 ANXA2 DHPS TRAPPC14 SLC38A10 ZNF45 TIPRL RPTOR IER2 P4HB SMAD3 WDR83 SF3B6 ABCF1 ADO ZNF512B SUV39H1 ZNF696 STAT4 EBP PHF7 ADA DNTTIP1 BOLA2B RCAN3 RAB4B DHX16 C2CD2L PHACTR4 SFMBT1 CD58 MPZL3 TNFSF12 HSCB CRTAP RAB14 PDCD6IP HPS5 PPP1R35 FIS1 ITGB1BP1 BEX4 WDR82 USP39 GTF2H1 TIPE2 PRP4K FTL UBE4A CNP CYTH2 ANAPC11 WDR45 PRPF3 EGLN2 RHBDD3 C6orf136 MAZ RPL27 ODC1 FN3KRP RAB5B GSK3A KCTD13 CDC123 STK4 DGCR2 STOM GRWD1 IL10RA PLD3 TUBB CYC1 RNASEH2A NABP2 MORF4L2 AP2S1 SEPTIN8 SIRT7 GPAA1 UQCC5 ARHGDIA UBXN2A TRIM26 UBE2J2 ZCCHC10 TEPSIN KIF22 DNAJC27 MAFG PFKFB3 RANBP1 ASPSCR1 WDCP GCDH IER3 LDHA UFD1 PRKCD ACLY KPTN PPP5C PHB2 TRMT2A PCMTD2 UQCR10 MEGF9 SERPINB6 RARA MSANTD2 SCRIB M6PR TFR2 NDUFA9 FNDC10 FOXJ2 CALR CLEC2B HLA-B ATP1A1 IL12RB2 RAD50 SMARCE1 TNF CD68 GLT8D1 LIN7B PLEKHN1 CYBC1 AP4M1 NOL10 ACTR8 ATP5F1C PGS1 RETSAT AP2A2 CNOT10 PSMC3IP RRM2 GTF2A2 UBP1 NADK TCEAL4 VPS45 CLSTN3 GAS2L1 VPS72 ABHD16A ADAM17 ETS1 ZNF44 RASGRF2 TBCD MAP2K5 ETS2 DVL1 HEXA NIPSNAP1 MTX3 C1orf56 PIP5K1A CCHCR1 DNMT3A SYS1 TMSB4X DCAF6 TMEM183A HLA-F TSSC4 GRINA CBX4 SYNGR2 ZNF227 MAN1C1 CTSD ARFGAP1 PLP2 AFF4 BOP1 INAFM1 SGSH PAGR1 DGCR8 MSL1 LTA BCL3 NRBF2 AAGAB CHDH ITSN2 ATP6V0A1 GABARAPL1 CD247 ZNF490 HOOK2 STING1 TP53I3 TXNRD2 SLC26A11 RSRP1 RAD23A CPSF3 UBE2T RBM17 ZNF16 ARIH1 ZNF623 CPTP CHID1 SERBP1 SFT2D2

Column: 13059_2024_3176_MOESM3_ESM.xlsx-table_S2-Unnamed_2
Genes (1090): MED31 PIM2 TCF19 EEA1 ASCC2 CSNK2B TIMELESS PABPC1L SLC39A4 DLAT MZB1 PPP1R10 C1orf159 TUFM STAT1 BTG1 MRI1 CD68 EMG1 RPRD2 LDHA TEPSIN DHTKD1 SYS1 PRICKLE3 GSK3A TADA1 SLC12A9 TNFSF13 ATF5 TAF6 SPRYD4 RECQL4 NOSIP ETS2 KLRB1 SSU72 EIF4A1 EIF4EBP3 P4HA2 CD2BP2 NECAP1 SDHD B9D2 SIK2 ARHGDIA CYSTM1 BCL2L12 CDK2 SH2B1 TAF3 PCOLCE MPZL3 PRP4K GNB2 TRIR ATP2B4 PARP6 PHC1 ENGASE ELMOD3 VAMP5 FBXL6 NPLOC4 ZNF791 SLC66A3 SLC35E2B BPHL DDAH2 CORO1A CCHCR1 GTF2F2 RCAN3 IRGQ CDC45 TMEM106A DNAJC5 EBP LTA SLC2A3 POP7 FOXP3 CLDN15 DNAJC18 GIGYF1 HSF1 HOOK2 WDR83OS OGFOD3 UPF2 AP2A1 TIMM8B USP36 RAB5B SDF4 JMJD1C FNDC10 KRT10 TIGAR AFF4 CD3G ROCK2 GTF2A2 GLYCTK ZGPAT PHF7 TRAPPC4 COASY AARSD1 UBE2D2 C11orf21 PSMD5 SPHK2 ALDH16A1 B3GALT6 PNKP ZDHHC13 CD58 SRCAP PPP1R12B LEAP2 DNASE2 HLA-F THEMIS2 IFT46 BORCS6 HMGN1 SPN INTS11 CCND2 THEM4 SPNS1 TRIM56 PDE4B TENT5C TAF12 ECI2 DHPS TFR2 BEX4 BOP1 KLHL12 GET3 COMT IL5 IRF3 TMC6 GTF2H1 TIGD5 TIPIN FAM50B DDX39B CFAP68 MFSD6 MIEN1 EIF3C SDC4 POU2F1 ACLY RNF213 ALDOA SLC39A8 ST3GAL5 RFX5 PPP2R1B TKT LCP1 PILRB LIG1 PKM CLIC4 PPDPF LRRC45 LAT CDK11A STAT5B GSDMD SLC33A2 PYM1 GRWD1 MAN1C1 ZNF226 PARP10 COPS6 IL2RA CASC3 RTKN2 TMEM143 TIPRL NEMP2 SMG9 QPRT AP4M1 SRRT PLEKHN1 AKT1S1 MCM7 MAZ PI4KA JMY KDM5B ACTR8 TAOK2 LTBP4 RPS26 SPATA24 MECR CD3D NABP2 KPNA4 ARIH1 MIB2 NFKB1 NAB1 GABARAPL1 BCL3 KPTN TCEAL4 RNF26 MRPL23 C19orf53 DPAGT1 TRAF1 SYF2 ANXA2 MIER1 ARHGAP35 ZNF526 CCDC117 SMARCC2 PPP4C RGS19 PLP2 ZNF576 SESN2 SNRPE FTSJ1 ACOT8 CLEC2B YTHDF1 RNF181 PTOV1 ZNF224 CAMK1D NIPSNAP1 GMEB2 JUNB RSRP1 GPAA1 NOL10 SKI CDK5RAP2 ATP6V0A1 VAT1 TUBG1 SLC35A2 IER2 CRTAP ZNF230 WDR83 RHPN1 TRABD2A MLLT11 RUNDC1 GPS2 TOP2A ERF MEGF9 CLSTN3 KLHL22 TP53I3 CCDC9 C19orf47 TUBB CAPG C2orf68 HNRNPUL1 ZC3H10 ZNF136 HYLS1 SLC25A1 BCKDHA PHACTR4 STK4 ARFRP1 NF2 DENND1B MAN2B1 ZNHIT1 LY6G5B DYRK4 PRPS2 BLVRB RPL18 RANGRF KMT2A SPA17 FAAP100 EI24 CLEC2D GLS PFKFB3 SLC35D1 KLF6 NUP62 HEXA UBE2J2 TMEM91 HEXD TK1 KDM6B XAF1 EEF1D SUCLG1 GADD45A STAT3 TMEM107 CDC6 GADD45GIP1 P4HB IER3 GHDC WRNIP1 CS SNX27 SLC38A10 PFKP RAD51AP1 IFT22 SLC26A11 MPDU1 CNP NABP1 NOP53 ATP5F1B C1orf53 POLR1H C6orf136 PPP1R35 RBM17 ZNF44 DBP RUNX3 PCYT2 FBRS ALYREF ETHE1 XRCC1 GPD1L C20orf204 SNRNP70 AAGAB SAAL1 MCL1 RNASEK HSPA4 TMSB4X STX10 CALR FLOT1 RFNG CCDC57 NUCB1 ZNF48 BLOC1S1 CSNK1D TOP1MT CISD2 CD37 TRIM26 ZNF623 RAB5C CYTH2 SPTY2D1 SNAPC5 LPCAT3 RFT1 MRPL9 VARS1 TMEM50A PRR12 TRIP6 RBM3 TGOLN2 CYBC1 EYA3 ZSWIM9 ZNF180 PFDN1 NT5C3B PURA STAG3 TMEM219 DHX58 PTPRC ORMDL2 TOLLIP SRSF10 ZBTB4 XKR8 SERPINB9 GMEB1 SULT1A3 NDUFA9 VARS2 SCNM1 MYL6 C15orf61 RANBP1 RIPK1 ZMAT5 ARL16 PUF60 VPS72 TRIM59 BNIP2 PLSCR3 TNF PRPF6 DDX6 GPANK1 CDIPT ZC3H3 FXR2 IKZF4 POGZ BACC1 ARNT ABHD16A ZFTRAF1 GGCX DNAJC8 MTX3 ADA CALM3 RRM2 MAPK3 ZSCAN21 COQ10A FTL PBRM1 CNPY2 MDC1 ANKHD1 CDC42SE1 SEPHS2 ATAD3B SERPINB6 SAE1 ZNF574 SCAF1 SERTAD1 OXLD1 AURKB SYNGR2 CHDH WDR45B POLR2A CELF2 ZNF3 TRAPPC14 FYRD1 KIF22 CENPX CNTRL UBP1 GNLY UFD1 ELP5 ARID5B WAS DIXDC1 MICB RPL4 PI4KB MAT2A SFMBT2 IL23A TASOR2 ZNF771 RPL27 CCDC15 SLC35A4 PAIP2 TRIM4 FLT3LG GNL1 ADAM17 PLEC BAG6 MSH5 PLD3 BTG2 CYB5R1 TP53 YPEL3 YBX3 HINFP TNPO2 CDC123 GNB1 CYC1 LRRC14 NAA38 DVL1 SAT2 ATAD3A NT5DC2 MAP2K5 LRCH1 NPTX1 CRACR2A RAB4B COG3 ZNF688 HMBS ZNF428 PAN2 CBX4 CTSA LAX1 DHFR RNF41 ZNF16 DHX16 TMSB10 TXNDC17 EPB41 ANP32E MSANTD2 STT3A MTFR1L POU2F2 RPP21 DIS3L ATP1A1 GOLPH3L APOM ETS1 BBC3 CPTP CCNL2 UEVLD CD7 HIRIP3 PIH1D1 NAGLU TNFRSF18 LAMTOR4 HGS STMN3 SRRM1 NKIRAS2 MSH3 SCRIB MRPL40 DNMT3A ACSL6 ABCF1 PRDX2 GPM6B TMEM102 RETREG3 FBXW2 PRMT1 ZDHHC8 NAPRT PFAS LIME1 ADCK5 FASN KIFC2 H2AX SF3B6 BRWD1 SERTAD3 GABPB2 SERGEF HIBCH SEPTIN1 INAFM1 GMDS PPP1R18 EZH1 C2CD2L FOXB1 RABAC1 GRINA BCL9L WRAP53 AKR1C3 UBXN2A PNRC2 TMEM218 TFE3 CENATAC CHEK2 HBEGF C22orf39 NFATC2IP CNPY4 SAMD10 NLRX1 SAP25 SELENOK RPA2 ACTG1 FBH1 TCEAL8 PUSL1 PUS3 PRKCQ EWSR1 OFD1 CEACAM21 SGSH DEDD2 ZNF696 PPP1R15A WDR45 TANGO2 UCKL1 AP1S1 CD2 PSMB4 SLC25A30 RTL10 GPS1 NCR3 RRAS ESYT1 SPCS1 PLOD3 COA3 TPT1 BAP1 ANAPC11 ARFGAP1 SLC25A35 SERINC5 CPSF1 OSER1 VAMP8 MED15 NACA TTF2 CD247 SERBP1 HPS5 MAN1A2 ZNF251 CTSS EIF5A DCP1A HLA-E NCOA1 TMC8 KIAA0753 MOSPD3 ITGAL STRN4 C16orf54 M6PR SHARPIN GYS1 TCEA2 LGALS3BP DNAJC27 VPS11 GTF2H4 C3AR1 TSPAN32 MPZL1 GFUS WIPF2 PA2G4 DGCR6L NEK4 PDCD6IP RASGRF2 HIRA KIF3A LRCH4 NBR1 ASXL2 SETDB1 CMTM7 MCRIP1 ZNF785 DUS1L ATP5MG NRBP2 ZNF234 GLB1 ATXN2L CENPO AP2A2 SLC2A4RG MRPS21 CENPE PLAUR CERS2 ATP5F1C MED25 TRMT2A NQO2 RAB14 AP2S1 STAT5A UQCRQ ZC3H4 PLEKHO1 MED24 PSMD3 CDK11B PTRHD1 PTPN6 THOC5 MSL1 BCAT2 PARP11 BICRA TSG101 MYO9A PRR3 ZNF747 DMAC2 SLC38A5 ORMDL3 FBXW9 IL13 BOLA2 RPL13A TIMM17B RORA KCNN4 TSC22D4 PAFAH1B3 KIN PROB1 BIRC5 CTC1 MOB2 MAGOHB UBE2T ACADVL SMAD3 HELZ2 RPL8 CSF2 JAML CARD8 TARS2 CHRNB1 TNFSF12 GAA FAM228B BAX COQ8B CLASP2 PSMC3IP TSSC4 CHID1 TRNAU1AP OTUD7B CD63 KCMF1 MRPL12 BDH2 TRAPPC2 KAT2A PRKD2 NIPAL3 GATA3 YWHAB TBC1D10B DGCR2 DGCR8 FERRY3 PPP1R3F UQCC5 ZNF45 MBLAC1 NISCH PPP1R16A IAH1 AP1B1 ITGB1BP1 HLA-B SLC9B2 PTS SMC4 TIPE2 C8orf82 MED18 PTGIR DYNC1LI1 RABIF TBCD ADPGK RPS11 FN3KRP E2F8 SLC16A3 TENT2 ANKRD52 BBS4 ADIPOR1 NDUFAF8 STAT4 COMMD5 TXNRD2 PSMD4 PSME3 GPKOW SLC1A5 SENP3 SUOX NRM ZNF512B MEPCE DGKA GET1 STMN1 MAP2K1 SLC25A10 UBE2D3 PHF23 TNFRSF4 CANT1 HPCAL1 SEC61A2 MAF1 ZKSCAN1 TPD52L2 RCSD1 MRPL20 SEPTIN9 VPS25 ZNF764 CBL EXOSC4 CD81 LST1 CCDC97 IRF1 CNOT10 HLA-C ZC3H13 PDE6G VPS28 CNTROB MACO1 FLI1 PRIM1 SOCS3 SIL1 NRBF2 KDELR1 GLI4 STING1 PGS1 SARNP SFT2D2 MVP RAD23A ENSA POGK EGLN2 IL17RB FAAP20 RAB9A GDI2 ZNF7 NEK7 IKZF3 ALG9 CHMP6 GDF11 MCAM FNIP1 PIGT HYOU1 NACC1 TRAPPC1 TMEM160 RCC1 YJU2B GCDH VPS45 ICE2 ARCN1 KCTD13 ZWILCH IFT80 FAM199X HDAC6 RHBDD3 MYL6B AURKAIP1 PAGR1 ATAD2B TTPAL GSDMB HLA-A CCDC137 SELENOW BRCA1 HSCB BAZ2A ZNF687 TDRKH RPL41 IL10RA EIF1 RARA LIN7B BECN1 PDIA6 STIMATE ZNF564 CREG1 GRIPAP1 C1orf56 CTDNEP1 PRUNE1 RPS19 ACAP3 NARF IL15RA OTUD5 FOXK2 MRPS18B PCMTD2 PQBP1 RPS25 PHLDB3 SRSF4 ADO FKRP CEP131 CTSD PIP5K1A ARHGEF1 TNRC6C TAF1B C8orf33 SLC37A4 LTB SNRPA EIF4A3 ANKRD16 SLC25A53 ZCCHC10 DCAF6 ADCY3 ATP5IF1 DTNB PYCR3 ODC1 CLIC1 CTSC PITPNB IFI35 NADK DNAJC14 ATAT1 ITSN2 YTHDF2 KLF11 CCR4 PRAF2 TBC1D17 DGAT1 ZNF227 ISG15 PIAS1 RAD50 PPP1R11 WDCP C6orf47 PHB2 MORF4L2 CCDC22 MAFG RUVBL2 FIS1 RNASEH2A PTGES3 TONSL ZNF490 GLT8D1 FUZ GABARAP DBNDD2 ENDOV NAPA GNB1L STAT2 MROH1 PRRC2A MICA HGH1 CHD3 NKAPD1 NUDT5 ESD ZNF689 PPP5C PORCN YWHAQ SFMBT1 ZFYVE16 PRR14 SIRT7 GNL3 APH1A ESS2 MANBA WDR82 CMTM6 UQCR10 EXOSC5 PSMG4 AGFG2 TOMM34 UBE4A SHKBP1 CYTH1 SERPINB1 TMEM256 RETSAT VAMP2 STOM STARD3 CHEK1 PHF19 MINDY1 SEPTIN8 UBE2C RAPGEF6 CPSF3 FARSA ZNF700 SLC52A2 WDR13 TGFB1 SERINC3 PRPF3 CIC CD3E RABEP2 DNTTIP1 PSMG1 DCXR PITRM1 USP39 SRA1 NUDT4 C1RL CD69 RDH5 DVL2 PRKCD ASPSCR1 EMP3 SUV39H1 NET1 MPC2 LDLRAP1 FOXJ2 NOC2L XBP1 TBC1D25 CTNNA1 MLX TMEM183A INO80E BOLA2B LSP1 SMARCE1 DNAJC7 NFKBIL1 IL12RB2 TRMT1 ACAP1 RPTOR GAS2L1 INPP1 DCTPP1
